Paper: PMC7738555
Gene lists read by software from the paper's tables and supplementary files (Rummagene). Names were converted to human gene symbols, whatever the organism studied; row order is not kept.

Column: 41598_2020_Article_78932.nxml--Gene_ID
Caption: of the candidate genes that may be involved in producing the high number of A53T-PD**2**  Five selected genes based on fold change and FDRGBX2ZIC1SP8PEG3NANOGP8
Genes (8): SP8 FAT3 PEG3 MLLT6 ZIC1 FOXC1 LMX1B VENTX

Column: 41598_2020_Article_78932.nxml--Gene
Caption: of the candidate genes that may be involved in producing the high number of A53T-PD**2**  Five selected genes based on fold change and FDRGBX2ZIC1SP8PEG3NANOGP8
Genes (5): PEG3 ZIC1 GBX2 NANOGP8 SP8
